Paper: PMC9281170 (part 9 of 10)
Gene lists read by software from the paper's tables and supplementary files (Rummagene). Names were converted to human gene symbols, whatever the organism studied; row order is not kept.

Column: 12859_2022_4817_MOESM4_ESM.xlsx-comet_B-gene_1
Caption: each cell type and data set are provided in Additional files 1, 2, 3, **4**  Additional file 4: Results of markers detection for HCA-BM dataset with sc2marker and other competing methods
Genes (145): HSP90AB1 ATP5F1B IL2RG LAMP1 MIF ERP29 CD84 TNFRSF13C CD69 CD99 ADAM10 SEMA4D CTSB ANXA5 SULF2 CD48 CLIC4 FLOT2 ICOSLG CALR SLC44A1 CAP1 HSPA5 BSG STK10 ATP5IF1 C1QBP CD52 CD2BP2 HMGB1 P4HB IFNGR1 CD72 LY9 PTPRC LYST PDIA3 SELL IL16 BST2 BTLA HSPB1 PEBP1 IL10RA CLPTM1 ERP44 CCR6 CMTM6 CMTM7 FERMT3 APP PDLIM2 SLC3A2 USP14 LSM1 ISG20 NCKAP1L ADAM8 PRNP TLN1 GPR65 TNFRSF13B CD40 B4GALT1 HSPA8 BACE2 M6PR NR3C1 PDE4B MYO9B GPR160 GOLPH3 STX4 CD37 CD83 SBDS AAMP HNRNPU CORO1A CD24 FCGR2B CD22 TNFRSF14 LY6E CCR7 FCER2 IL27RA HLA-DQB1 CD86 GDI2 CIITA CD53 IL4R CNTNAP2 CD27 GYPC AIMP1 MS4A1 RPL13A CD19 CD164 ITGB1 EBAG9 ITGAE TGFB1 CD200 CD55 LRPAP1 ADAM17 CD82 CD74 HSPD1 MSN TRAF3 CAST ENTPD1 CD46 NT5E PGP TNIP1 NOTCH2 HLA-DQA1 ICAM2 CD47 HSPA9 ITGB7 LTB NR4A2 CD81 CD38 CD79B GPI ROCK1 EZR IFNAR1 HSP90AA1 TGFBR2 RPS19 SYNJ2BP CD320 CXCR4 RALA SIVA1 PDIA4 ITGA4

Column: 12859_2022_4817_MOESM4_ESM.xlsx-comet_T-gene_1
Caption: each cell type and data set are provided in Additional files 1, 2, 3, **4**  Additional file 4: Results of markers detection for HCA-BM dataset with sc2marker and other competing methods
Genes (173): SELL CCND2 EBAG9 CAP1 AGTRAP C1QBP CCL5 NCKAP1L PTPRC CD74 CD6 S1PR1 CD81 FCER1G CD247 KLRD1 ITGA4 HSPA5 CKLF SEMA4D S100A8 ICAM2 HLA-DQB1 SPN GRN IFNAR1 PRKCA ITGAE CD3E ATP5IF1 FERMT3 ICOS CLPTM1 LSM1 STX4 HSP90AA1 CMTM6 FLOT2 CD4 PEBP1 CTSD RPS19 ADA CD37 ROCK1 CD164 CMTM7 TMEM123 IL2RG HSP90AB1 SLC3A2 IL6ST CORO1A LAMP1 SULF2 GPI LTB CD7 PRNP PDIA4 CD27 ADAM17 CD2 CD46 CD79B LY6E TNFRSF14 IL4R PDIA3 CCR7 CD84 CD55 IL6R CTSB MSN CD8A FBLN5 RALA ADAM10 PSTPIP1 HSPB1 TNIP1 PECAM1 TLN1 M6PR CD320 PDLIM2 USP14 ATP5F1B LY9 IL10RA CD5 CCL4 TIGIT TGFB1 FLT3LG SBDS ITGAL BST2 NR3C1 SCGB3A1 ITGB2 BSG IFITM3 AAMP ISG20 MIF CD69 CMTM3 S100A9 RAC1 PGP LYST PDE4B CD2BP2 GPR65 IL16 B2M TSPAN32 ANXA5 EZR GDI2 HSPD1 IL7R HSPA8 IL17RA SELPLG B4GALT1 CD48 STK10 TGFBR2 CD28 SMPD1 CD3D CD3G CD8B CD47 ITGA6 CD53 SIVA1 ERP29 IL27RA CD44 TNFRSF4 ERP44 CXCR4 TRPV2 CD40LG SYNJ2BP HNRNPU LRPAP1 CD99 HSPA9 ATP6AP2 P4HB IFITM1 CD96 PTGER2 CAST ITGB1 GYPC HCST GDF11 RPL13A IFNGR1 TNFSF10 CD52 ITGB7 HMGB1 AIMP1 CALR GOLPH3 LGALS1

Column: 12859_2022_4817_MOESM4_ESM.xlsx-comet_prog-gene_1
Caption: each cell type and data set are provided in Additional files 1, 2, 3, **4**  Additional file 4: Results of markers detection for HCA-BM dataset with sc2marker and other competing methods
Genes (238): HSP90AB1 POLR1G FCGR2A ITGA2B CD2AP IGF2R CMTM6 BST2 TNFRSF1A TRAF3 ITGA5 SLC44A1 ENOX2 SLC11A2 SYNJ2BP M6PR CD34 USP14 KLHL20 CD82 ITGA4 HNRNPU ERP44 TMX3 FERMT3 TNFSF10 CD55 CD46 NR3C1 REEP4 SPN ADA CD9 NUP85 LAP3 CMTM8 LY75 P4HB MIF CIITA MYO9B LAMP2 LGALS1 EPHB6 TGFBR2 ITGAL CEP290 ALCAM TRPV2 PROM1 GDF11 EBAG9 AGTRAP PAM CD320 PDLIM2 CD93 CD4 TNIP1 HSPD1 TSPAN32 ATP5IF1 HMGB1 HSP90AA1 S100A8 CD84 MS4A6A PLXNC1 PAQR4 GRN RAC1 TFRC SLC37A4 GPI APOE IDE IGLL1 MFGE8 NCOR2 SCARB2 KIT FAS PSEN1 RAMP1 STX2 STX4 NOTCH1 SP1 PDIA4 NCKAP1L HSPA9 SULF2 PDE4B CD24 RC3H2 SIVA1 PRR3 ITGB7 B4GALT1 IL15RA VPREB1 IL1B ATP5F1B SDC4 PDGFC ADAM8 XPOT CALR ICAM4 HLA-DQA1 CD1D IL6R PDIA3 RPS6KB1 FURIN CD164 IL27RA CD69 IL17RA SEMA4D CSF1R CD79B CXADR FCER1A RYK NR4A2 CKLF CLIC4 NAMPT GAS6 MS4A1 SCO1 HMMR ICAM2 PTPN11 C1QBP AAMP ITGAE CSF3R CD36 CD72 FLT3 SCARB1 LDLR CLPTM1 PGRMC1 POMC CTSB IFNAR1 LAMP1 IL13RA1 ADAM10 VEGFA ENG IL18 ACHE RALA CAST SMPD1 TNFSF13B EPHB4 PRNP BSG PSTPIP1 PLAUR PGP EZR F2R GCNT1 CCL28 TLN1 IL7 CNRIP1 CCND2 MUC1 TNFRSF14 APP SERPINE2 CD2BP2 GDI2 CR1L CSF1 S100A9 AREG ITGB1 STK10 ENTPD5 PECAM1 FUT4 TLR2 AIMP1 PODXL2 CD38 SELPLG TGFB1 CD99L2 CD68 ADAM17 CD151 LYST ANXA5 CNP IL6ST CD33 ENTPD6 C1QTNF4 HSPB1 CD81 IFNGR1 IGSF8 CD302 NOTCH2 ROCK1 EPCAM HSPA8 LRP1 SLC3A2 PEMT TIMP2 GSS CMTM3 HSPA5 OSM FLOT2 CMTM7 LRPAP1 GOLPH3 LSM1 PEBP1 SBDS ITGAM CD83 CDH1 HYAL2 GYPC PTGER2 PAQR3 IFITM3

Column: 12859_2022_4817_MOESM4_ESM.xlsx-comet_nk-gene_1
Caption: each cell type and data set are provided in Additional files 1, 2, 3, **4**  Additional file 4: Results of markers detection for HCA-BM dataset with sc2marker and other competing methods
Genes (68): TNFRSF18 ATP5IF1 ITGB2 CD247 IL18RAP RAMP1 PTPRC TGFB1 BST2 CCL5 ITGAL B2M CD226 CCL3 M6PR CD160 FCER1G CD69 CAST BSG PTGDS CD99 TSPAN32 FCGR3A IFITM3 KLRD1 ISG20 PDIA3 LY6E KLRC1 CAP1 ADAM8 AREG IL2RB PTGER2 IFITM1 CKLF ICAM2 ITGB1 HCST B4GALT1 STK10 XCL1 HSPA5 CORO1A CD53 IL2RG CD38 CCL4 NCR1 NCAM1 CD164 IL16 MSN CD47 CD7 P4HB CD244 CX3CR1 TGFBR3 TLN1 MIF CALR SELPLG GPR65 SPN IL10RA GYPC

Column: 12859_2022_4817_MOESM4_ESM.xlsx-comet_mono-gene_1
Caption: each cell type and data set are provided in Additional files 1, 2, 3, **4**  Additional file 4: Results of markers detection for HCA-BM dataset with sc2marker and other competing methods
Genes (207): STX4 RALA ITGAX CD46 CD99 ADAM17 IFNAR1 SLC3A2 IFITM3 IL6ST TNFRSF1A FURIN TNFSF12 ENG ADAM10 CD151 CD163 IL6R IL16 CD36 TMX3 STK10 HSP90AB1 CD74 CD14 PSEN1 SP1 CMTM7 TNFSF10 SCARB2 SIVA1 SLC44A1 CCR1 ITGA4 TFRC TMEM123 CD4 NFAM1 CLEC7A NR4A2 GOLPH3 LRP1 CD68 CXCR4 CIITA ROCK1 CD47 CCR2 CD37 LGALS1 PDE4B LAP3 CKLF FCER1G SORT1 CD93 CD81 SBDS IL1RN CD79B IL10RA PTPN11 PLAUR GDI2 HLA-DQB1 CD44 S100A8 CALR S100A9 NR3C1 SEMA4D P4HB CD3D CD84 FCGR2A LRPAP1 PLXNC1 HSPA5 ERP44 CD1D SULF2 PGP AIMP1 EBAG9 TNIP1 FCER1A ITGB1 PGRMC1 TNFRSF14 IL27RA B4GALT1 HSPD1 C5AR1 RAC1 CSF3R ICAM2 ANPEP PDLIM2 MSN HLA-DQA1 GPR65 ITGAE EZR ADA CD53 B2M CD52 IL18 NOTCH2 M6PR PTGER2 TGFB1 LAMP2 CD2BP2 HAVCR2 ITGA5 FERMT3 LAMP1 ADAM8 CAP1 LSM1 AGTRAP ISG20 C3AR1 MIF CMTM3 SELL IFNGR1 FCGR1A IL17RA CTSD LYST CTSB PEBP1 THBS1 TIMP2 PSTPIP1 TGFBR2 APP REEP4 PRNP SELPLG ATP5IF1 ITGB2 FCGR3A CD164 ENTPD1 CD48 GRN ATP5F1B IGF2R ERP29 CD302 GABARAPL1 TNFSF13B TLR2 NAMPT NCKAP1L PECAM1 PDIA4 LY6E TLN1 HSPB1 MYO9B PDIA3 TSPAN32 FLOT2 BSG GYPC TLR4 SPN USP14 MS4A6A ENTPD6 AAMP BST2 HSP90AA1 CSF1R CD86 CD33 ATP6AP2 CLPTM1 HMGB1 RC3H2 HNRNPU ITGAM IL13RA1 ANXA5 CD55 CMTM6 PTPRC ITGAL HSPA8 CXCL16 IL4R PTPRJ CD83 C1QBP CORO1A HBEGF GPI HCST CAST IL2RG HSPA9 CX3CR1 NCOR2

Column: 12859_2022_4817_MOESM4_ESM.xlsx-sc2marker_DB_B-gene
Caption: each cell type and data set are provided in Additional files 1, 2, 3, **4**  Additional file 4: Results of markers detection for HCA-BM dataset with sc2marker and other competing methods
Genes (145): LAIR1 CD99 S100A8 CD48 MIF HCST STK10 ATRAID MS4A1 LY9 ITM2B B4GALT1 ERP29 CD40 CD44 IL2RG HSPB1 ATP1A1 TNFRSF13B HLA-DRB1 ITGB7 LRPAP1 CTSB LNPEP IL16 RPL13A CD82 CD79A CD46 BTLA GYPC LTB TNFRSF13C CTSD GPM6B LGALS1 CD81 P2RY8 SIVA1 GPR160 HNRNPU ITGAE HSP90AA1 CORO1A APLP2 CD164 CLEC2D RAC1 HSP90AB1 C11orf24 PDIA3 PDE4B CMTM7 CD19 SULF2 P2RY10 CD79B B2M TNFRSF14 EBAG9 ATP6AP2 ADAM28 GRN SELL CD74 S100A9 ITGA4 LSM1 BST2 CD83 TMEM123 CD22 CD24 S1PR4 SIT1 CD37 PTPRC SLC38A1 SBDS MSN HMGB1 CCR7 CYBB M6PR CLIC4 IL10RA PEBP1 TGFB1 CD1C GPR183 ITGB2 PCDH9 CAP1 CD180 IFNAR1 SYK ROCK1 HLA-DRA CKLF NR3C1 CMTM6 CD72 FCRL3 IL10RB CD55 ERP44 NCR3 ICAM2 HSPA5 ADAM17 FCGR2B GDI2 RHBDF2 CAST ANXA5 CD47 CYSLTR1 IL4R HSPD1 TNIP1 TLN1 LAMP1 HSPA9 FERMT3 CD63 GOLPH3 BSG SLC3A2 CD27 HSPA8 RPS19 AAMP ST6GAL1 GPR65 TGFBR2 CD53 EZR CD69 CALR CNR2 FCER2 P4HB FCGRT AIMP1 CD84

Column: 12859_2022_4817_MOESM4_ESM.xlsx-sc2marker_DB_T-gene
Caption: each cell type and data set are provided in Additional files 1, 2, 3, **4**  Additional file 4: Results of markers detection for HCA-BM dataset with sc2marker and other competing methods
Genes (144): IL6ST PDIA3 PDIA4 CD6 PRKCA PSTPIP1 TMEM123 LY9 CALR RPL13A LTB IL16 CCL5 HSPD1 HSPA5 BST2 TMIGD2 ATP1B3 ERP44 SIT1 SEMA4D GPR171 CMTM3 CD55 CCR7 PEBP1 TNIP1 ADAM10 CD40LG CD3E EBAG9 CD5 ITGB2 LAMP1 EZR CTSD HSP90AA1 CAST SELPLG TGFBR2 SYNJ2BP SPN P4HB RAC1 CCND2 CD247 GYPC CD2BP2 HLA-DRA ICAM2 CD69 IL27RA JAML ITM2B CD46 CD53 TGFB1 SELL CD8B CD99 FBLN5 ATRAID HLA-DRB1 B4GALT1 CD47 FCGRT CCL4 CKLF HSPB1 CD320 IL7R ROCK1 CD3D CD2 ERP29 CD48 IFITM3 CD164 SLC3A2 CORO1A IL10RA TLN1 NCR3 CAP1 ITGB7 ITGAE HMGB1 AAMP IL2RG ATP6AP2 TSPAN32 IFITM1 AGTRAP ATP1A1 NCKAP1L CLEC2D HCST LGALS1 CD74 RPS19 HNRNPU KLRD1 ANXA5 NR3C1 USP14 KLRG1 ITGB1 CD7 CD63 CD3G CD44 CMTM7 S100A9 FERMT3 PDLIM2 KLRB1 MIF TNFRSF25 LRPAP1 SBDS CD27 CD96 SULF2 SLC38A1 GDI2 CD8A CMTM6 LNPEP S100A8 HSP90AB1 CD37 B2M HSPA8 GPR183 PTPRC TRAT1 CD84 S1PR4 SIVA1 MSN P2RY8 HSPA9 BSG ADGRE5

Column: 12859_2022_4817_MOESM4_ESM.xlsx-sc2marker_DB_prog-gene
Caption: each cell type and data set are provided in Additional files 1, 2, 3, **4**  Additional file 4: Results of markers detection for HCA-BM dataset with sc2marker and other competing methods
Genes (277): TNIP1 POMC CD63 ADGRG1 ANXA5 CD320 PLAUR TNFRSF14 TMX3 SLC41A3 HNRNPU CAST NCKAP1L RPS6KB1 HMMR ROCK1 SCO1 CSF1 USP14 NAMPT SLC4A7 IL6ST KCNJ12 CD4 MS4A6A CD34 TLN1 CD79B MICB SLC11A2 IFNAR1 CD48 VPREB1 DAGLB C1QTNF4 CD53 BSG FLOT2 KEL SELPLG SP1 CALR SLC22A16 GPR183 LAMP2 PLXNC1 ATP6AP2 PAQR4 TMIGD2 CD81 CAP1 TGFB1 NUP85 SLC7A5 CD44 NR4A2 LNPEP MS4A1 CR1L HYAL2 PEBP1 SPPL2A CD2BP2 GDF11 CD9 HSPD1 CTSD F2R SPN ADAM17 IL16 S1PR4 HSPA8 AREG SLC37A4 HSP90AA1 HLA-DRB1 POLR1G HSPA5 PGP CD151 PRR3 SLC39A6 EZR ITGB7 CSF3R CKLF HSPA9 PTGER4 SLC52A2 LAP3 APP CLIC4 ITGA2B TGFBR2 LSM1 DAG1 ALCAM IL17RA IL27RA LTB LYST MFGE8 XPOT CCND2 ATP6V0A2 SYNJ2BP GRN SYK ENG PIEZO1 SULF2 CD46 RALA B2M CD79A NOTCH2 CD3E CD37 PDIA4 C1QBP AGTRAP GYPA RPL13A IL10RB SLC2A1 KLHL20 EPCAM APLP2 STK10 CNP ITM2B ITGAM CD55 ATRAID SLC44A1 CD14 ACHE PSEN1 CD74 ABCA7 SELL GPI CSF2RB IL7R GOLPH3 M6PR CD24 LGALS1 IFITM3 ST6GAL1 PSTPIP1 CMTM8 CLEC2D FURIN TNFSF13B SLC12A9 MIF FCGR2A PEMT FLT3 ITGA4 CLEC12A PCDH9 ITGAE IL2RG IL18 GSS CYBB PRNP TNFSF10 HLA-DRA PTPRC ITGB1 CD82 CD93 TMEM123 APOE CD68 NCOR2 CTSL FERMT3 MYO9B HSPB1 SLC38A1 ITGB2 TNFRSF25 P2RY8 TM7SF3 STX2 FCER1A CMTM7 HCST CSF2RA INSR CNRIP1 B4GALT1 LRPAP1 CMTM6 TNFRSF1B PGRMC1 LAIR1 GPM6B BST2 S100A8 SIVA1 SERPINE2 GYPC ATP1B3 FCER1G PTPN11 FCGRT PROM1 REEP4 CD38 IGF1R SLC4A1 CD69 RPS19 S100A9 EPOR SLC3A2 IDE SBDS ERP44 CD7 GDI2 HSP90AB1 TNFRSF1A SEMA4D TFRC ADAM28 ADAM10 TSPAN32 CYSLTR1 IFNGR1 ATP1B1 TRPV2 CMTM3 SLC31A1 KIT HMGB1 CORO1A PECAM1 CD2AP CD3D ICAM2 GCNT1 CD164 EBAG9 MSN EPHB4 SLC29A1 IGLL1 SLC12A6 CD36 PDLIM2 CD33 PDIA3 CXADR ADA STX4 EREG ATP1A1 RAC1 PLXND1 P4HB SLC16A7 ABCC1 AAMP LILRB4 LEPR SCARB1 ADGRE5 CD47 CEP290 JAML

Column: 12859_2022_4817_MOESM4_ESM.xlsx-sc2marker_DB_mono-gene
Caption: each cell type and data set are provided in Additional files 1, 2, 3, **4**  Additional file 4: Results of markers detection for HCA-BM dataset with sc2marker and other competing methods
Genes (206): ENTPD1 TLN1 HLA-DRB1 RPS19 IL6ST ATP1A1 C5AR1 NR3C1 PTPRC HNRNPU ITGAE APLP2 TSPAN32 BST2 IFNAR1 S100A8 MILR1 LRP1 LAIR1 PGP PSEN1 PEBP1 CKLF CAST PSTPIP1 CCR1 EREG BSG CD47 CD1D CD63 P4HB IL2RG CD37 FLOT2 NFAM1 CLEC12A PLXNC1 CTSB PRNP CYBB PDIA4 TLR4 SPN PTPRJ TMEM123 LSM1 TNFRSF1A TTYH3 CD84 ADGRE5 CCR2 MS4A6A HSPB1 CMTM7 HMGB1 FCER1G ROCK1 PTGER4 LTB4R SLC6A6 TGFB1 HSP90AA1 GPI ANPEP SELPLG GRN CMTM3 CD74 HCST SEMA4A ANO6 TNFRSF14 GOLPH3 CORO1A TNFSF13B LPAR6 CD83 ADAM10 MIF S1PR4 AIMP1 SLC8A1 CD46 ANXA5 PDIA3 MYO9B PTAFR CMTM6 ERP29 CALR GPR65 CAP1 LAMP1 CXCL16 IFITM3 CSF2RB IL27RA CD33 AGTRAP ADAM8 CYSLTR1 RAC1 AAMP NOTCH2 LAMP2 LTB IL13RA1 CD93 TNIP1 IL10RB IL18 CD4 FCGR3A PLXNB2 APP ITM2B ADAM17 EZR FCGR2A PECAM1 HSP90AB1 CD68 FCGRT FCGR1A NR4A2 C1QBP IL17RA NCOR2 STX4 HSPA8 CD99 JAML CSF1R HLA-DRA B2M IGF2R HSPA9 ITGAX FERMT3 LRPAP1 IL10RA CSF3R MSN TGFBR2 B4GALT1 NPTN ATP1B3 CTSD CD55 LGALS1 RPL13A LNPEP ICAM2 CD163 CD36 ITGB1 CD164 SLC44A1 PLXND1 PLAUR SLC12A9 SLC12A6 NCKAP1L SYK IL16 HSPA5 S100A9 TLR2 SBDS CD14 LAP3 GDI2 ATP6AP2 STK10 TNFSF10 SCARB2 ITGAL M6PR INSR ITGB2 GYPC IFNGR1 GPR183 ADGRE2 HSPD1 LILRB4 SULF2 THBS1 NAMPT CD86 CX3CR1 CSF2RA CD151 TIMP2 ITGAM SELL ERP44 SP1 ATRAID TNFRSF1B SPPL2A PILRA LYST SLCO3A1 CD44

Column: 12859_2022_4817_MOESM4_ESM.xlsx-sc2marker_DB_nk-gene
Caption: each cell type and data set are provided in Additional files 1, 2, 3, **4**  Additional file 4: Results of markers detection for HCA-BM dataset with sc2marker and other competing methods
Genes (163): CTSD HSPA5 SELL PTGDS S100A9 IL7R HLA-DRA ITGA4 CD46 HSPB1 IL2RB CMTM3 NCAM1 CCL5 ITGB1 TNFRSF1B IFITM1 LYST S100A8 KLRC1 CD3D SPN ADAM10 SPPL2A ICAM2 FCER1G PSTPIP1 CD164 PDLIM2 IL2RG FCGR3A PDIA3 TGFB1 RPS19 CKLF LAMP1 HSP90AB1 CAP1 B4GALT1 EZR TNFRSF14 PEBP1 CORO1A FASLG P2RY8 CMTM6 GDI2 CD53 ITM2B PTPRC STK10 S1PR4 SLC38A1 HNRNPU SEMA4D ERP44 CX3CR1 ROCK1 RPL13A CD99 LNPEP CD226 GPR65 ITGB2 TGFBR3 CD7 ITGAM GYPC B2M CD74 ATP1A1 MIF CD55 LSM1 IFITM3 HLA-DRB1 LRPAP1 CAST ADGRG1 LGALS1 TMEM123 NCKAP1L KLRD1 ITGB7 STX4 P4HB CD2 C1QBP S1PR5 CCND2 TGFBR2 TLN1 MSN AREG IL12RB1 SLCO3A1 ATP1B3 IL18RAP CD37 ADGRE5 TNIP1 CD96 ITGAL NCR1 FERMT3 IL10RA KLRB1 HCST SELPLG NMUR1 TNFRSF18 SBDS NR4A2 TNFRSF1A IL16 HSP90AA1 CD3E KLRG1 CD63 BST2 CD320 ADA CD247 LAIR1 PGP SLC3A2 NR3C1 LTB PDIA4 RAC1 APLP2 CD81 ADAM8 IL27RA TMIGD2 HAVCR2 RAMP1 HSPA9 ERP29 CLEC2D AAMP CD44 ITGAE HSPD1 CD47 IFNGR1 ATRAID M6PR TSPAN32 XCL1 CALR CD48 CD2BP2 CD38 RHBDF2 HMGB1 BSG SYK NCR3 HSPA8 CCL4 CD69 TRPV2

Column: 12859_2022_4817_MOESM4_ESM.xlsx-RankCorr-NK
Caption: each cell type and data set are provided in Additional files 1, 2, 3, **4**  Additional file 4: Results of markers detection for HCA-BM dataset with sc2marker and other competing methods
Genes (5): FGFBP2 KLRF1 PRF1 GZMB KLRD1

Column: 12859_2022_4817_MOESM4_ESM.xlsx-CombiROC_B-Unnamed_0; 12859_2022_4817_MOESM4_ESM.xlsx-CombiROC_T-Unnamed_0; 12859_2022_4817_MOESM4_ESM.xlsx-CombiROC_MonoDC-Unnamed_0; 12859_2022_4817_MOESM4_ESM.xlsx-CombiROC_NK-Unnamed_0
Caption: each cell type and data set are provided in Additional files 1, 2, 3, **4**  Additional file 4: Results of markers detection for HCA-BM dataset with sc2marker and other competing methods
Genes (867): PKD2L1 CEACAM21 ITGA1 SLAMF7 FCER2 C8G AMIGO2 F5 FLT4 VIPR2 GPI RPS19 TMIGD2 HYAL2 CD84 IRAK1BP1 TNFRSF13C KLRC1 PLPP1 DCBLD2 CD63 GPR153 IRAK2 ROBO1 SLAMF6 FAS VLDLR NTSR1 CHRNA1 EZR IFNGR1 ADAM28 SLC16A4 CELSR1 CCND2 GGT1 ADORA2B TNFRSF25 IAPP IL1R2 CD276 TREM2 TEK PLVAP GAB2 UMODL1 TNF LAMP2 KLRD1 MFAP3L IL4R CIITA CORO1A MFAP3 ERBB3 JAM3 LPAR1 PSTPIP1 CCR6 ITGA6 ITGA8 XCL1 LPAR2 CKLF SP1 REG4 VEGFA ITGAE FLVCR2 IL21R SLC2A4 FCER1A IGSF8 TLN1 SCNN1D ZDHHC5 BMPR2 APOE CD209 PLXNA2 PDIA3 CSF2RA CD46 ITGB2 EDNRB KIR2DL3 CD82 GPR18 GPR162 PAQR4 NPFFR1 FERMT3 CD36 ERP29 TLR2 GDI2 CD9 SLC16A8 FGFR1 BST2 CD28 FLT3 TGFBR3 ENTPD6 SDC1 TMEM102 SGCE STEAP4 PROM1 GPR183 TSHR DDR2 CD40 P2RY8 GOLPH3 TNFRSF8 ADGRE5 CLDN12 GDF10 ICOS ANPEP PTPRC FBLN1 PCDH12 TAS1R3 SPN BTLA FLT1 TNFRSF1B TMEM231 CD70 CD2AP PTAFR CNRIP1 LPAR6 KLRK1 NPTN F2R ACE CTSD NCOR2 TACR2 SCARA5 REEP2 PTCHD1 TNFSF12 COL6A2 CEACAM3 PAM PTPRK SLCO4A1 ATRN RET ALCAM SYNJ2BP ADAM8 PSEN2 CD163 ADGRE2 TGFB3 NEO1 TNFSF9 SLC4A7 CD226 HTR7 KIT ABCB1 CHL1 PDGFB EPHA2 HSP90AA1 SLC52A2 SLC8A1 MS4A2 CSF1R OXER1 KISS1R CAV2 ABCC1 EPOR P2RY6 CACNG8 EREG PLA2G1B TMEM25 SELP PCDH9 MCOLN1 SLCO3A1 TIMP2 GRK5 F3 ADA TRPC1 PRKCA LPL GPR19 LGR4 CALY SDC4 APLP2 ITGA2B IL12RB1 CMTM4 CD5 ECE1 SLC1A3 CD74 CD38 RAC1 ADGRA2 PEBP1 TNFRSF21 CD55 VCAM1 PDE4D GJA4 IL12A CELSR2 FLOT2 CD164 PLXND1 SIGLEC1 SEMA6B ADAM17 CD1C SGCB CDON M6PR SLC8B1 IL7R ITGA7 ARHGEF5 IL15 SLC9A1 CD3G GSS CCR7 B4GALT1 XCR1 ITGAM CXCL16 NAALADL1 TNFRSF11A TNFSF4 CCR1 MYOF ESAM SPPL2A S100A8 NRP1 IL10 BACE1 IL18 CD93 IL2 ATP1B3 HSPA9 RPS6KB1 RAMP2 NT5E TNFRSF1A TENM1 JAG1 EFNA5 B2M ADAM10 ST6GAL1 ADORA1 MICB CCL28 CD48 SLC44A1 CD68 S1PR1 GPRC5D CD99L2 SLC16A6 PECAM1 FURIN DPP4 KCNMA1 LAYN ITGA2 PDLIM2 IGLL1 CADM1 CD7 DSC1 TGFB1 AMIGO1 SUCNR1 PLAU IFITM3 ENOX2 F2RL3 SERPINE2 STX4 ERBB2 CCL4 TNFRSF18 LYST SLC3A2 NUP85 TMX3 IL13RA1 CAP1 CD151 EPHB3 APLP1 SLC39A6 RELL1 ICOSLG IL16 S1PR5 GDF11 PTPRJ IL17RA GLRB IL2RB LGALS1 STX2 WNT7A SELL ADGRD1 MPP3 TM7SF3 CLEC2D PTGFRN P2RY14 NOTCH1 CSF1 CSF3R GABBR1 CNR2 CLPTM1 LTB PTGER4 GPM6A F11R SIVA1 SLC12A6 CMTM6 NLGN2 SLC22A17 CD79A RHBDF2 INTU SLC46A1 HRH1 GPC4 CD86 CSF2RB FCGR2A TBXA2R NCAM1 SPP1 FUT4 CTF1 IL27RA SLC12A9 CLEC12A BMP1 ACKR3 ABCG1 HNRNPU TRPM4 CALCRL MSR1 PVR IDE PDIA4 SUSD2 KCNJ12 CD19 CD34 IFITM1 HRH4 ATP6AP2 PGP CCR9 CXCL12 GALR2 PARM1 EPHB2 SLC39A14 CAST IFNAR1 CHRNA5 CNNM4 ENG VWF C5AR2 GPLD1 ANO9 SLCO5A1 NGFR CMTM5 ADGRE3 EBAG9 CD53 SCNN1B ABCG2 MS4A1 CD3D IL6 TNFSF11 WFDC1 CD33 FGFR3 CD320 SCARB1 THSD1 PF4 CMTM7 CXCR5 ROCK1 ITGA3 LPAR5 IL1RAP P2RX7 PRNP SLC41A3 SCNN1A CDH7 TNFRSF12A TPBG SLC41A1 CD200R1 BSG CEP290 HMMR CD24 PDE4B IL9R ABCA7 SIGLEC6 SLC7A5 NCR3 CD180 IL10RA CTSL NLGN1 CYSLTR1 PLXNA3 CD274 EPCAM TRAT1 AAMP NFAM1 SEMA6C CYBB CDH2 MUC1 TGFBR1 KCNA3 TNFRSF13B VSTM4 OCLN CLDN7 IFNG CRB1 PLAT FCGR1A CD99 ESYT3 CCL27 CD22 NTRK1 ROBO4 P2RY11 CXCR2 IL18R1 PRR3 CNNM3 LNPEP ITGAL PDGFC GYPC RTN4R FKRP C1QBP TLR3 GRN BMP2 DAGLA PLXDC1 HSPB1 LY75 CTSB PDGFA JAML CD37 GPR20 EPHB6 SIGLEC10 AMOT SLC23A2 PROCR FCGR3A C1QTNF4 SLC31A1 NRCAM SLC51A PTH2R MR1 APP SLC16A7 PTPRM LRPAP1 STK10 CCR2 HAVCR2 BMPR1A LILRB4 GPR63 PTGER3 CYSLTR2 CLCF1 TNFRSF14 CD72 EPHB1 FBLN5 KLRB1 NID2 POLR1G SLC29A4 MCAM PDGFRB EPHA4 SLC26A4 IL1R1 CD3E ITGA9 LRP6 ITGAV CR1L PPBP CR2 TNFRSF9 TSLP S1PR4 GPM6B EMCN KLRC2 SCARB2 CRB2 EPS8 FCER1G ADRB1 ADAM12 REEP4 ATP6V0A2 CDH1 ADGRF3 CAPN5 CD80 CXCR3 PLAUR CD14 ITGAX DSG2 CD4 CRLF1 IL3RA CD2BP2 P4HB PANX1 SBDS GPR171 HBEGF NCR1 PTPRCAP CX3CR1 GAS6 GREM1 LRP1 SLC38A1 SEMA4A SELPLG TREML1 TTYH3 MRC2 PLXNB2 PLXNC1 CXCR1 SLC12A7 CCR4 POMC FFAR2 ATP1A1 ATP1B2 CMKLR1 IL15RA ANXA5 PODXL2 IL2RG GREM2 VIPR1 FCRL3 CDH4 NOTCH2 CLIC4 CALR ITGB1 MAS1 ANO5 PTPRG CD69 SLAMF1 DAGLB CD81 IL18BP PEAR1 CCL2 CD247 GRIN2D SLC22A16 KLRG1 CD1B ACVR1B ENPP4 NCR3LG1 RC3H2 PTPRO SORT1 ARSA WNT5B FGFRL1 STIM1 TMEM123 GPR150 C3AR1 DUOX1 CD1E ACVR2A DAG1 CXADR ENPP1 MILR1 RAMP1 AGRN CRIM1 ITM2B C5AR1 CD1D IL1RN HSPD1 CMTM3 ACHE HEG1 CD47 ITGA4 CD8A SEMA7A GPR84 HMGB1 EDN1 VPREB1 C11orf24 GP1BA FCAR ITGA5 THSD7A TRPV4 LTB4R GPR160 QSOX2 EPHA1 TLR4 USP14 TNFSF14 TRPV2 FCGRT SEZ6L2 SLC37A4 CD2 CD27 ADGRG3 SERPINF2 IL24 GYPA FZD5 GPR157 SULF2 LY6G5B RAPSN TGFBR2 JAM2 BCAM ACVR1 OLFM1 CHRNB1 LAIR1 MME CD1A PLXNA1 DDR1 DSC2 SCO1 PTGDS XPOT GPR65 TNFSF13B MPZ IL2RA CLEC5A IL18RAP SLC4A1 FZD1 ADGRA3 LEPR TGFA EBI3 IGF2R TNFSF13 GPR174 SLC46A2 CD6 IL6ST MSN IL17RC TMPRSS5 PILRA HSPA2 GPR132 PLPP3 S1PR2 BACE2 IL23A LAP3 DCHS1 HSP90AB1 PTGDR2 TNIP1 GRIK5 SEMA4D CMTM8 CD44 GJC2 MS4A6A IL12RB2 ACVR2B NR3C1 ERP44 EPHB4 PLXNB1 PEMT ICAM1 CNTNAP2 ENTPD5 IGFLR1 SLC2A1 FCGR2B ADAM9 RGMA TIRAP SLC29A2 CD96 CELSR3 NR4A2 GCNT1 HCST SEMA6A CCRL2 LSM1 CHRM3 KEL GABARAPL1 VN1R1 MRC1 FASLG SLC29A1 PTPN3 INSR AQP11 PCDH1 ADGRG6 CDCP1 HSPA5 CCL5 FERMT2 RPL13A ICAM2 HSPA8 AXL S100A9 CNNM2 HCAR2 PDCD1 LDLR KLHL20 PTPN11 SLCO4C1 SEMA4C IL7 IL10RB TNFRSF10B SEZ6 CCR10 AGTRAP CNP ABCA1 IL27 AIMP1 SYK ATRAID ANO6 TSPAN32 ITGB7 IL17C PIEZO1 MIF PODXL CD83 ATP1B1 LAMP1 AMN TRIP10 THBD THBS1 BEST4 CD200 ADGRG5 PSEN1 IGF1R TNFSF10 NMUR1 GFRA2 CD40LG FPR2 RYK CEACAM1 CNR1 ENTPD1 PLXNA4 TFRC PGRMC1 SERPINB10 CD79B WNT6 SLC6A6 IDO1 SIT1 FN1 TNFRSF4 SLC14A1 TRAF3 GPR82 ADGRE1 TYRO3 AREG RALA SLC11A2 MFGE8 LY9 ADGRG1 CD248 NAMPT LTA ITGB4 MYO9B ACVRL1 NCKAP1L P2RY10 CD8B LAG3

Column: 12859_2022_4817_MOESM4_ESM.xlsx-CombiROC_Prog-Unnamed_0
Caption: each cell type and data set are provided in Additional files 1, 2, 3, **4**  Additional file 4: Results of markers detection for HCA-BM dataset with sc2marker and other competing methods
Genes (13): TMEM25 TLN1 SLAMF1 PLAUR LEPR CD7 TMEM231 AGTRAP IL18 SPP1 ALCAM RYK PRNP

Column: 12859_2022_4817_MOESM6_ESM.xlsx-Human_BM-Unnamed_0
Caption: and data set are provided in Additional files 1, 2, 3, 4, 5 and **6**  Additional file 6: Rankings of true markers for MCA-Spleen, MCA-Lung, HCA-Lung&PBMC, HCA-BM and HCA-PBMC datasets
Genes (16): CD8A ITGAX CD3D CD4 FCGR3A CD28 CD14 CD19 KLRB1 IL7R CD3E CD3G CD27 NCAM1 CD34 CD79B

Column: 12859_2022_4817_MOESM6_ESM.xlsx-Human_LungPBMC-Unnamed_0
Caption: and data set are provided in Additional files 1, 2, 3, 4, 5 and **6**  Additional file 6: Rankings of true markers for MCA-Spleen, MCA-Lung, HCA-Lung&PBMC, HCA-BM and HCA-PBMC datasets
Genes (10): EPCAM CD1A CD14 IL3RA SELL CD19 CD8B CD8A CD1C ITGAE

Column: 12859_2022_4817_MOESM6_ESM.xlsx-Human_PBMC-Unnamed_0
Caption: and data set are provided in Additional files 1, 2, 3, 4, 5 and **6**  Additional file 6: Rankings of true markers for MCA-Spleen, MCA-Lung, HCA-Lung&PBMC, HCA-BM and HCA-PBMC datasets
Genes (24): CD22 NCR1 IL2RB CD8B NRP1 CD14 CD8A TNFRSF13C CD19 KIR2DL3 FCGR3A CR2 FCGR1A CD86 ICOSLG NCAM1 NCR3 NT5E CD72 CD4 IL3RA MS4A1 PVR ITGAM

Column: 12859_2022_4817_MOESM7_ESM.xlsx-Comet_DB-gene_1
Caption: ranked either of these two markers among the top five markers (see Additional files **7**)  Additional file 7: Results of markers detection for Osteo-car cell populations in stromal cells with sc2marker and other competing methods
Genes (13): VLDLR GAS6 S1PR1 SLIT2 FGFR2 PDLIM2 B2M SEMA7A BACE1 SERPINE2 FGFR3 NCAM1 FBLN5

Column: 12859_2022_4817_MOESM8_ESM.xlsx-Comet_DB-gene_1
Caption: of these two markers among the top five markers (see Additional files 7 and **8**)  Additional file 8: Results of markers detection for Adipo-car cell populations in stromal cells with sc2marker and other competing methods
Genes (95): FGFR2 THBS1 FBLN1 S1PR1 LPAR1 VEGFA SULF1 SFRP4 PDIA3 SDC4 RALA FERMT2 IFITM3 SBDS IFNGR1 SDC1 GAS6 FZD5 GREM1 CR1L IL1R1 B2M SERPINE2 IL1RN COL6A2 PDGFRA GYPC LRPAP1 APP CMTM3 TNFSF12 PDGFRB ITGB1 BST2 CD302 SLC3A2 MFGE8 PECAM1 CNRIP1 NOTCH2 LPL LAMP2 FZD1 TMEM123 CMTM6 ADIPOQ CLPTM1 CD151 WNT4 THBD IL6ST NRP1 LRP1 CD200 FBLN5 HSPB1 BSG PGRMC1 ITGA1 ICAM1 EFNA5 PDLIM2 CD81 LSM1 TIMP2 MME TGFBR3 CTSL STX4 CLEC2D TNFSF11 LBP P4HB AAMP LAMP1 APOE ERP44 IFITM1 GHR BGN VCAM1 GPC4 CTSD HSPA8 PAM RSPO2 CX3CL1 RAMP2 B4GALT1 SFRP1 TNFRSF1A CTSB CD82 PDIA4 HSPA5

Column: 12859_2022_4817_MOESM1_ESM.xlsx-Comet_B-gene_1
Caption: performing method should have low rank scores; i.e., true marker genes are ranked as **1**  Additional file 1: Results of markers detection for MCA-Spleen dataset with sc2marker and other competing mehtods
Genes (854): FOXP1 COX8A ALDOA BIN1 SAP18 APOE NFKBIA PDCD5 SASH3 ETS1 CAMP IFT20 RPL4 EIF3I USE1 RP9 MBNL1 UBE2L3 SEPTIN1 MRPS16 PKM SDCBP ADGRE5 POLR2E GMFG ADD3 SEM1 ARF5 CTSA SPIB MTPN XBP1 PSMB8 TRAF3IP3 OCIAD1 LSM4 PTP4A2 CTSC SRSF6 JTB ARL6IP5 SLAMF6 HNRNPDL SRP19 TUBB4B SFT2D1 SNX2 S100A10 BUD31 SF3B2 UQCRH RPS15 VASP ATP5F1D UCHL3 NDUFS4 MDH1 SDHB GNB2 PRKCB ATP6AP1 POLR2M GIMAP5 SNRPC SLPI POU2F2 STAP1 RSRP1 DEK COX7B CD81 TECR CHCHD10 SNX5 GM2A UQCC2 GNAI2 PNRC2 HNRNPC MT-ND2 PPDPF DNAJC15 TIMM17B PSMC3 IVNS1ABP RAP1B IFI30 SRP9 CD55 CCDC12 IDH3G PSMB4 PSMA7 GNAS MTARC2 GIMAP1 DNAJA1 IFI27 S100A8 LSM7 LSM6 ATP5MF PRR13 RACK1 SRSF3 ELOB HNRNPU PHF5A TBC1D10C GHITM RAB11B EIF4A1 NAP1L1 BSG GAPDH ATP5MG GEMIN7 DBI PTP4A3 JAK1 SLC44A2 MRPL54 RAN SRI POU2AF1 EIF4G2 SNRNP70 ATP5MC3 NUCLEOLIN ATP5MC2 CD53 EIF3D ATP5MK METAP2 BZW1 HMGN1 EIF4A2 TIMM13 NPM1 FUCA1 CD180 COXFA4 NDUFA11 NDUFB9 SAMHD1 NT5C C1QBP TNFRSF13B HEXB HSPE1 COX7A2L SPI1 COPS9 EIF3K SRSF7 GIMAP4 EIF3M YWHAH NEDD8 PCBP1 EIF3E PRKAR1A EEF2 MRPL33 BCAS2 PUF60 CR2 TXN EPN1 STK17B MRPS24 RNF167 RPL36AL MRPS26 TMEM258 COA3 MRPL18 BIN2 PTPN18 RPL22L1 SMIM14 CYBB ARPC5 CDC42SE1 BLK IER3IP1 RPS12 DYNLRB1 PSMA6 LMO2 KMT2E MRPS21 RPL22 MACROH2A1 ROMO1 PET100 ARF6 ARHGDIA PPIB DGKA CDK4 POLE4 EVL CD79B SELENOK RPL34 HM13 FCRLA LAMTOR4 ATP5F1C NDUFB10 MCL1 NCF4 SRP14 HCST PDIA6 M6PR DDX39B ARRDC1 DAZAP2 EIF3F AP1M1 NDUFS2 PFDN5 EIF1B SSNA1 GABARAP HINT1 GDI2 COX14 BUB3 TCP1 VCP VAMP8 CD72 SSRP1 NDUFA2 CETN3 POLD4 UBXN1 TUBB NDUFB7 MSRB1 COX7A2 SERINC3 RER1 LAMTOR2 RAC2 GPSM3 COMMD3 CYTIP PPP2R1A ATF4 CD8B CHCHD2 SARNP CORO1B GRK6 PARK7 RNASE6 RRP1 MICOS10 MSN CAPNS1 PSMA1 LYN SNRPD3 NDUFB6 TOMM7 TSPAN13 CD79A RPL10A HSBP1 LAMP1 NDUFB8 UNC93B1 BAX EMP3 PTPRC PSMB10 RANBP1 U2AF1 UQCR11 SHARPIN PTPN6 SLC25A3 GDI1 ACTR3 SP110 FUS CNP MAPRE1 RAB24 LYPLA2 EIF6 CALM2 SNRPF CCT7 TXN2 EIF2S2 HSPD1 TOMM22 NDUFV2 CCR7 ATP5PD LST1 DDX39A GPX4 YWHAQ MAP4K1 RBX1 REEP5 RALGPS2 CANX TLE5 PSMA5 NDUFB4 ANAPC11 WDR83OS MRFAP1 RNF114 NDUFB3 ATP5PB SEC13 B4GALNT1 AKR1A1 FKBP3 VIM RNASEH2C IRF5 NME1 RBM25 ATP5F1E IFI35 SELL NOP53 MRPS14 DDX5 FBL MYL12B SH3BP5 RPL14 NAPSA CIB1 RPL23 COPE HVCN1 ACTG1 NACA DNAJC8 PSMB2 ARHGEF1 BCAP31 METTL23 PTBP1 SAT1 COX6B1 DNAJC7 PRMT1 SRSF5 OST4 PSAP CTSD ATP6V1F UQCR10 PRDX1 JPT1 H2AJ SUCLG1 CYCS SRSF11 RBM8A RTF1 EIF5A SYPL1 REXO2 MTDH CLEC2D PRDX6 GNGT2 DBNL UQCRC2 NDUFA13 SPAG7 IDH3B GNG5 PSMB1 S100A9 NCOR2 CCT3 CUTA UBC LY6E ARPC4 P4HB PIGQ NDUFS3 TUBA1B CD74 SIRT7 LAT2 RHOG POLR2J IRF8 SP100 PRKCD ARHGDIB MIF PLEKHJ1 CD82 HNRNPM COX6C LMAN2 CTSZ NDUFB5 ZFP36L1 CAPZB UQCRB ATP5PO FCER1G ITGB2 CALR TXNL1 HMGB1 RBM39 NDUFB11 SRA1 GZMA SWAP70 MRPL23 POLR1D CAPZA2 RAB5C PSMC4 PSMA2 HHEX ABI3 CALM3 COMMD4 RALY SSR2 ZFP36 TSPAN32 YWHAE TNRC6A TMEM167A TMEM59 LTB PRDX2 ANTKMT EIF3G CBX1 EBF1 SEC61B CMTM7 TPM4 TXNIP ARL6IP1 SNRPG CD22 FCRL1 RPL18 SON RPL13A ARHGAP45 VPS29 THY1 TIMM8B PSMA3 TAPBP FKBP8 LAPTM4A RPL36A SSR4 ANP32A CCL5 LMBRD1 IMP3 SNX20 SRRM2 SNU13 CWC15 DYNLL1 DAD1 CTSS LCK PPP1CA KLF2 SNRPE OSTF1 EMC6 CD3G NSMCE1 CD48 CCT2 TMBIM4 IFITM3 TUBA4A HMGN2 NOP10 LY86 MAT2B PSMD11 FAM32A TMED9 EIF4H BTG1 H3-3A NDUFA3 SPCS2 TMEM123 STUB1 HSP90B1 SELENOW HNRNPK RAB8A ARPC5L FGFR1OP2 ATP5F1B KHDRBS1 RPL17 PTPN1 TPM3 GABARAPL2 PNRC1 CSNK2B NPM3 TMED10 BTLA VDAC2 MAT2A PDAP1 SERBP1 HNRNPF PPP1R11 LLPH LY6D SDF4 CD164 JUND PXK BLNK PSMD4 RPL28 DNAJA2 SUMO1 NDUFA7 EEF1G TALDO1 CST3 MRPL36 CORO1A MRPL42 RAB11A G3BP1 FAU SEC11C HCLS1 IRAG2 SNRPD1 NDUFA1 ATP6V0E1 TMA7 SLC25A4 PDCD6 PSMD8 S100A11 ADAR CD24 SLC1A5 TYROBP SRGN RBM3 ENO1 SH3BGRL3 MYL12A CDC37 EZR NDUFV3 CCT5 SCP2 NDUFB2 PSMG4 MZB1 AURKAIP1 IL16 SELENOF POLR2G SCAND1 MAP1LC3B PYCARD GPS2 HNRNPA2B1 ANP32B CD19 HMGB2 POMP RASGRP2 EIF3C MXD4 ANAPC13 LGMN CHMP2A ATP5PF SF3B1 CLIC1 MIF4GD PAPOLA CNBP RPS4X YPEL3 ERP44 SNX3 PA2G4 NDUFA6 HSP90AB1 COX5B CD37 CYRIB ARHGAP9 FCMR CNN2 YBX1 BANK1 EIF5 ATP5F1A PSME2 SERP1 ATOX1 RABAC1 PLD4 ANXA6 PTPRCAP CCT8 EDF1 FKBP1A CSK DNAJC19 FIS1 TMEM14C AP2S1 GSTP1 NHP2 EMG1 SEC62 PSMB3 NDUFA5 MT-ND5 COX17 SNRPB VBP1 DOK3 ARHGAP17 TONSL JCHAIN ABRACL PLGRKT PKIG IER2 CD47 NDUFS7 CDC42 NKG7 SEPTIN7 MRPL30 PQBP1 EEF1D H2AZ2 PEBP1 ARF1 PRELID1 RNH1 MED28 PSMB9 TAF6L PLAC8 NDUFS8 RPP21 ELOF1 SCD BOLA2 GPR18 COX7C SNN RPL7A RPS27L HNRNPA3 LAT TMBIM6 SNRPD2 SYS1 CD2 PCBP2 CCM2 SDHA ATP1B3 PMF1 NOL7 TAGLN2 LY6S DNAJC9 NXF1 SF3B5 CAPG OSTC MS4A1 RAP1A KRTCAP2 GPX1 TIMM10B YWHAB TMEM50A GRAP SWI5 COX5A PPP1R18 AUP1 PSMB6 SYNGR2 TXNDC5 TRAPPC1 CCT4 TRAPPC4 SPCS1 NDUFA9 VPREB3 SET NDUFC2 BANF1 PSENEN ATP6V1G1 ATP6V0B IL2RG PDIA3 CRLF3 ATP6V0D1 GADD45GIP1 TMED2 GIMAP6 APRT PHB2 POLR2L LGALS1 BTF3 DUSP2 SYF2 SEC61G MT-ND3 EEF1B2 UBE2D3 SMDT1 RAC1 C12orf57 CCT6A MEF2C MRPL52 EIF4A3 CTSB PRDX5 NAA38 RHOH NDUFC1 TMEM234 NPC2 TBCB TMEM208 HSP90AA1 CD83 UBE2B CDK2AP2 EWSR1 WDR1 CYC1 ERH PSMB5 GTF2A2 ATP5ME HIGD2A PAIP2 SSU72 CLK1 UQCRQ RGS19 SELENOH SF3B6 CYB5A MDH2 SEC11A ERP29 ALDH2 CCNL2 TRMT112 TNFRSF13C UBL5 NDUFA12 FGD2 DYNC1I2 TMEM160 LDHA SH3GLB1 COX20 LSP1 PSME1 UQCRFS1 SUSD3 YWHAZ LAPTM5 TSPO STAT1 FAM107B HSPA5 ATP5IF1 TMEM134 MIEN1 SSB ATP5MC1 SOD1 RNF187 CLTA UQCRC1 TRA2B RAB14 NDUFS6 LGALS9 ID3 SRSF2 SLC50A1 BLVRB SLC25A5 RHOA BRK1 H2AZ1 ARPC3 GGA2 LCP1 ACP5 SNRPA1 FCF1 EIF3H PGLS SIPA1 MAF1 CIAO2A ARPP19 CELF2 LAMTOR5 CTSH S100A6 RFC2 DMAC1 EIF1 RPL24 S1PR1 TBCA
